Paper: PMC8504539
Gene lists read by software from the paper's tables and supplementary files (Rummagene). Names were converted to human gene symbols, whatever the organism studied; row order is not kept.

Column: Table_1.docx-0-ACSL4
Caption: initial approach, a pre-defined panel of genes whose mutations are known to cause GDD/ID (**Supplementary Table 1**)  Click here for additional data file
Genes (22): ADAT3 ADNP AFF2 AHDC1 ANK3 ARHGEF6 ARID1A ARID1B ARX ASH1L ATP6AP2 ATRX AUTS2 BRWD3 CACNG2 CASK CC2D1A CDH15 CERT1 CHAMP1 CLCN4 CLIC2

Column: Table_1.docx-0-CRADD
Caption: initial approach, a pre-defined panel of genes whose mutations are known to cause GDD/ID (**Supplementary Table 1**)  Click here for additional data file
Genes (22): CRBN CTCF CTNNB1 CUL4B DDX3X DEAF1 DLG3 DOCK8 DPP6 DYNC1H1 DYRK1A EDC3 EEF1A2 EIF2S3 ELP2 EPB41L1 FGD1 FMN2 FMR1 FRMPD4 FTSJ1 GATAD2B

Column: Table_1.docx-0-GDI1
Caption: initial approach, a pre-defined panel of genes whose mutations are known to cause GDD/ID (**Supplementary Table 1**)  Click here for additional data file
Genes (23): GNB1 GNB5 GPT2 GRIA3 GRIK2 GRIN1 GRIN2B HBA1 HCFC1 HDAC8 HERC2 HIVEP2 HNMT HNRNPH2 HSD17B10 HUWE1 IGBP1 IL1RAPL1 IMPA1 IQSEC2 KAT6A KDM5C WASHC4

Column: Table_1.docx-0-KIAA2022
Caption: initial approach, a pre-defined panel of genes whose mutations are known to cause GDD/ID (**Supplementary Table 1**)  Click here for additional data file
Genes (23): KIF1A KIF4A KIRREL3 KLHL15 KMT5B KPTN L1CAM LINS1 LMAN2L MAN1B1 MBD5 MBOAT7 MECP2 MED12 MED23 MEF2C METTL23 MID2 MRTO4 MYT1L NAA15 NDST1 NLGN4X

Column: Table_1.docx-0-NONO
Caption: initial approach, a pre-defined panel of genes whose mutations are known to cause GDD/ID (**Supplementary Table 1**)  Click here for additional data file
Genes (23): NSDHL NSUN2 OPHN1 PACS1 PAK3 PGAP1 PGAP2 PHF6 PHF8 PIGG POGZ PPP2R1A PPP2R5D PQBP1 PRPS1 PRSS12 PURA PUS3 RAB39B RAB40AL RBMX RLIM RP2

Column: Table_1.docx-0-RPS6KA3
Caption: initial approach, a pre-defined panel of genes whose mutations are known to cause GDD/ID (**Supplementary Table 1**)  Click here for additional data file
Genes (23): SETBP1 SETD5 SHROOM4 SLC16A2 SLC6A17 SLC9A6 SMARCA4 SMARCB1 SMS SOX11 SOX3 SRPX2 ST3GAL3 STAG1 SYNGAP1 SYP TAF1 TAF13 TAF2 TBL1XR1 TECR THOC2 TNIK

Column: Table_1.docx-0-TRAPPC9
Caption: initial approach, a pre-defined panel of genes whose mutations are known to cause GDD/ID (**Supplementary Table 1**)  Click here for additional data file
Genes (18): TRIP12 TSPAN7 TTI2 TUSC3 UBE2A UPF3B USP27X USP9X ZBTB18 ZC3H14 ZDHHC15 ZDHHC9 ZMYM3 ZMYND11 ZNF41 ZNF674 ZNF711 ZNF81
